Paper: PMC11835752
Source: Rummagene, which extracts columns of genes from supplementary tables. Genes are given as human symbols even where the study used another organism, and not in the table's order.

Column: 41591_2024_3362_MOESM2_ESM.xlsx-SupplementaryTable2_IMPACT_Alts-Hugo_Symbol
Genes (381): ABRAXAS1, ACTR3B, ADCY1, ADCY6, AEBP2, AGAP1, AGMO, AGO2, AGTR1, AKT1, AKT2, ALK, AMER1, ANKFN1, ANKRD11, APC, AR, ARB2A, ARID1A, ARID1B, ARID2, ARID5B, ARMH3, ASAP2, ASB17, ASXL1, ASXL2, ATM, ATP1B1, ATP23, ATR, ATRX, AURKA, AXIN1, AXIN2, AXL, B2M, BAP1, BARD1, BAZ1A, BBC3, BCL10, BCL2L1, BCL2L11, BCL6, BCOR, BIRC3, BLM, BMPR1A, BRAF, BRCA1, BRCA2, BRD4, BRIP1, CARD11, CARD8, CASP8, CAT, CBARP, CBFB, CBL, CCND1, CCND3, CCNE1, CCNQ, CD44, CDC16, CDC42, CDC73, CDH1, CDHR3, CDK12, CDK4, CDK6, CDK8, CDKN1A, CDKN1B, CDKN2A, CDKN2B, CEBPA, CERS5, CHAT, CHEK1, CHEK2, CIC, COP1, CREBBP, CSF1R, CTCF, CTNNB1, CTRC, CWF19L2, CYLD, DAXX, DCTN5, DCXR, DDR2, DDX10, DGAT1, DHH, DICER1, DIPK2B, DIS3, DNAH8, DNAJB1, DNM2, DNMT3A, DNMT3B, DOT1L, DUSP21, DUSP4, EGFR, ELAVL2, ELF3, EMID1, EML4, EP300, EPHA3, EPHA7, EPHB1, ERBB2, ERBB3, ERCC2, ERCC3, ERCC4, ERRFI1, ETAA1, ETV1, ETV6, EWSR1, EZH2, FANCA, FANCC, FAT1, FBLN1, FBXW7, FGF19, FGFR1, FGFR2, FGFR4, FH, FKBP5, FLCN, FLT3, FOXA1, FOXL2, FOXO1, FOXP1, FUBP1, GATA3, GIPR, GJA1, GLI1, GNAS, GOPC, GPS2, GRID1, GRIN2B, GSK3B, HHIP, HLA-A, HLA-B, HMGXB4, HNF1A, IDH1, IDH2, IFNGR1, IKZF1, INHA, INHBA, INPP4B, INPPL1, IRF1, IRF4, JAK1, JAK2, KANK1, KDM5A, KDM5C, KDM6A, KDM7A, KDR, KEAP1, KIF13B, KIT, KLF4, KLF5, KMT2A, KMT2B, KMT2C, KMT2D, KRAS, KRI1, LALBA, LATS1, LATS2, LDLR, LIN37, LUC7L2, MADCAM1, MAOB, MAP2K1, MAP2K2, MAP2K4, MAP3K1, MAPK1, MAPK4, MAPT, MAX, MCL1, MDM2, MED12, MEF2B, MEN1, MET, MGA, MLH1, MLLT1, MRE11, MSH2, MSH3, MSH6, MST1, MTAP, MYC, MYCL, MYCN, MYOF, NBN, NCOA4, NCOR1, NF1, NF2, NFE2L2, NFIA, NFKBIA, NHERF2, NISCH, NKX2-1, NKX3-1, NOTCH1, NOTCH2, NOTCH3, NOTCH4, NPM1, NRAS, NRG1, NSD1, NSD2, NSRP1, NT5DC2, NTHL1, NTRK1, NTRK3, P3H2, PAK1, PALB2, PARD6G, PARP1, PAX5, PBRM1, PDGFRA, PDZRN3, PEX6, PHF7, PHOX2B, PIK3CA, PIK3CD, PIK3R1, PIK3R3, PMAIP1, PMS1, PMS2, POLD1, POLE, POT1, PPM1D, PPP2R1A, PPP6C, PREX2, PRICKLE4, PRKACA, PRKCI, PRKN, PTCH1, PTEN, PTPRD, PTPRS, PTPRT, RAB25, RAC1, RAD21, RAD50, RAD51B, RAD51C, RAD51D, RAF1, RASA1, RB1, RBM10, RECQL, RECQL4, REEP6, REST, RET, RFX6, RHEB, RICTOR, RIPOR2, RNF43, ROCK1, ROS1, RRAS2, RUNX1, RYBP, SDHA, SDHAF2, SDHC, SESN2, SETD2, SETDB1, SF3B1, SH2D1A, SHTN1, SLC24A2, SLC30A6, SLC4A4, SLX4, SMAD2, SMAD3, SMAD4, SMARCA4, SMARCB1, SND1, SOS1, SOX17, SOX9, SPEN, SPMIP11, SPRED1, SRC, STAG2, STK11, SUFU, SUZ12, SVOPL, TBX3, TCF3, TCF7L2, TERT, TESK2, TET1, TET2, TGFBR1, TGFBR2, TGIF1, TNFAIP3, TNFRSF10B, TNFRSF14, TP53, TP53BP1, TP63, TRIM24, TRIM69, TRIO, TSC1, TSC2, TUBGCP3, U2AF1, UBAC1, UNC13C, UPK3A, VEGFA, VIPR2, VRK3, WDR11, XBP1, ZFHX3, ZFP36L1, ZRSR2, ZZZ3
